Paper: PMC4223581
Gene lists read by software from the paper's tables and supplementary files (Rummagene). Names were converted to human gene symbols, whatever the organism studied; row order is not kept.

Column: 1471-2164-15-622-S9.xls-Tabelle1-DCM_pathway_Axon_guidance
Caption: the core networks for UC as well as DCM are summarized in Additional file **9**  Additional file 9All significant genes on the core networks for UC as well as DCM  Click here for file
Genes (361): AGPAT2, LHCGR, PARVA, SEMA4B, TNXB, HLA-DRB1, MTTP, FOXA2, PDE1C, RELN, COL6A6, CAV2, HLA-DPA1, ROBO2, SEMA3E, GNA14, PTK2, IL12A, RAP1B, ADRA1A, HNF1A, GNAL, CACNA1C, PISD, PRKACB, PRKCB, PLA2G2D, PLB1, PLCZ1, VAV3, ITGA9, MAPK10, EPHA6, LAMB1, MYLK4, UNC5B, ADRA1D, OXTR, EFNB2, ROCK1, COL1A2, SEMA3A, CAMK2D, STAT3, ADCY2, SEMA3C, PLA2G5, CALM2, SPP1, PIK3CD, ARHGEF12, GOT2, MOGAT2, CHRNA7, HNF4G, NFAT5, EGFR, RYR1, RASA1, ITGAV, EPHB3, PEMT, ABLIM2, PDGFC, ONECUT1, PTGER3, CDC42, ICOS, ITGA3, BCAR1, DRD1, IFNG, ACTN2, RYR3, PXN, HLA-DQA1, ITGA1, CD38, MAP2K3, LPIN2, RHOD, PLA2G4A, MADCAM1, PLA2G3, BDKRB1, DIAPH1, MAP2K6, IGF1, PAK5, CHRM5, NGEF, TACR3, NFATC2, NR5A2, FYN, GCK, MAPK14, ITGA6, NEUROD1, CCL28, SHC3, PLCB1, PTEN, EPHB1, ITGA4, PDGFB, EPHA7, SRGAP3, GNAO1, CHP2, HLA-DRA, EGF, DGKG, EFNA5, IRGM, SEMA6A, PIK3CB, SLC8A1, EDNRA, LPCAT2, APOA4, IL6, CACNA1A, ACTN1, EPHA5, ATP2B2, CD40, ADCY9, JAK1, SEMA3F, RAP1A, CACNA1E, AGPAT4, TNFRSF13B, DGKD, HTR4, PLA2G2A, ABCG8, GRIN2A, PDX1, TLR4, CCND1, BDKRB2, NTNG1, ADRA1B, EPHB2, GNAI1, UNC5C, GSK3B, ATP2B4, IL10RA, MAPK8, HTR2A, DGKH, ITGB1, LPIN1, DPYSL5, HLA-DOA, PARVB, GRM5, MNX1, PLCG2, HLA-DQB1, TRHR, CXCR4, MYL10, DPYSL2, LAMC1, VEGFC, ROBO1, LPGAT1, NEUROG3, NFKB1, BAD, GRM1, NKX6-1, PPP1R12A, PDE1A, COL5A1, IL10, CDS2, SRGAP1, APOA1, LPCAT3, HLA-DQA2, BST1, GPAM, P2RX6, ITPR2, GPD2, MYLK, ADRB1, PPP1CC, PIK3CG, CACNA1S, LAMA3, HNF4A, ICOSLG, LAMA4, ABCA1, CYSLTR2, PLXNA2, TACR1, NFKBIA, PRKCA, KRAS, AVPR1A, DCC, PLXNC1, MBOAT2, PGF, THBS2, ITGA2, HES1, CHPT1, CACNA1D, GNAQ, COL2A1, SCARB1, CD28, VEGFA, LY96, GNAI2, ARHGAP5, CRK, DGKB, SLIT2, LAMC3, COL4A2, TAB2, NFKBIB, FLNB, ATP2A2, SLC25A4, ROCK2, ETNK1, VWF, BIRC3, MAPK1, NTN4, IL5, DGKI, EPHA4, ADCY3, HTR7, HNF1B, NTN1, PDGFRA, TNFSF13B, ADCY1, ADRB2, DOCK1, TNR, LAMA2, APOB, ITPR1, ITPKC, CHRM2, LAMA1, DGKE, SHC4, ABLIM1, CAV1, AKT1, JMJD7-PLA2G4B, NOS1, HRH2, CCND2, MAPK9, PDGFD, CHAT, VAV1, HLA-DMB, RAF1, P2RX7, TGFB2, THBS1, GPAT4, PPP3R1, CYCS, VAV2, TLN1, PLA2G6, SLC25A31, EPHA3, STIM2, NPC1L1, CD80, LAMB4, IFNGR1, IL2, PTK2B, AICDA, SEMA4D, HTR5A, COL11A1, SLC8A3, PAX6, PLPP1, IL15RA, SLIT1, LAMC2, PIK3R5, SEMA5A, RYR2, SEMA3D, CAMK4, COL4A1, PLXNA1, NRP1, LCLAT1, AGTR1, PLA2G2E, CAMK2A, PIK3R1, CFL2, AKT3, SLIT3, JUN, MAP3K7, RGS3, LRRC4C, CACNA1B, ADCY8, PPP3CC, IL15, HGF, HLA-DPB1, CCKBR, PLD1, BCL2, CEL, EDNRB, UNC5D, FLT1, JAK2, RAPGEF1, SEMA5B, ITGA11, HLA-DRB5, NCK2, TLN2, CXCL12, SEMA6D, ERBB4, CHRM3, IGF1R, CALML3, PLA2G4E, PLPP3, PAK1, THBS4, PTGFR, PHKB, IL12B, PLA2G4B, LPCAT1, SLC2A2, NKX2-2, PAK6, PPP3CA
